Source: Rummagene, which extracts columns of genes from supplementary tables. Genes are given as human symbols even where the study used another organism, and not in the table's order.

Genes (15): IL5, IL4, IL6, CCL4, CCL3, CXCL9, CCL2, IL7, CXCL1, IL2, IL17A, IL13, CCL5, IL15, IL10
Column: v1.xml-Table_1-Cytokine_Chemokine

Paper: PMC5653408
